Paper: PMC10667257 (part 2 of 2)
Source: Rummagene, which extracts columns of genes from supplementary tables. Genes are given as human symbols even where the study used another organism, and not in the table's order.

Column: 41467_2023_43504_MOESM7_ESM.xlsx-ChEA3_Nephrotic_B_signature-TF
Caption: cell signature using the web-based transcription factor enrichment analysis tool ChIP-X Enrichment Analysis 3 (ChEA3)**4**  Supplementary Data 4
Genes (1609): ZNF627, TMF1, TBX4, BBX, ESRRA, ZNF491, ZNF324, BHLHE41, ZNF567, ZNF420, EBF2, SOX3, ZNF804B, USF2, ZNF428, ZNF783, DDIT3, HIC1, NR2C2, NRF1, HSFY2, ASCL4, DMRTC2, ZNF182, ZNF569, ZNF782, ST18, KCMF1, ZNF664, HAND2, ZNF17, FEV, ZNF135, SHOX2, FOXE1, ZNF367, JRKL, SPI1, ZNF260, ZNF253, LTF, ZNF865, FOXR2, NR2E1, KDM2A, ZNF713, BCL11B, ZNF280B, CREB3L3, ZNF318, ZNF662, AKAP8L, NOTO, ZNF689, MBD1, HOXC13, MBNL2, ESRRG, FOXR1, ZNF140, THAP11, ZNF444, MSANTD4, ZFAT, HMGN3, ZNF573, ZNF83, ZNF333, SATB2, HES1, ZNF71, ZNF708, MBD2, ZNF790, RBPJ, ATF6B, SLC2A4RG, PAX6, SRY, ZIC2, ZNF30, ZNF577, TCF23, KLF4, ZNF846, ZFP62, ZSCAN18, ZNF81, TIGD5, TIGD7, NPAS3, ZNF891, RFX6, ZNF107, HMX1, POU5F1B, ZBTB20, NFYB, ZNF800, GLIS1, HIVEP2, PRDM16, ZNF576, ZNF541, PBX4, ZNF415, RARG, ZNF610, ZNF189, ZNF787, GBX1, ZNF660, ZNF835, HOXA9, YBX3, SOX11, PREB, MYT1L, TBX19, FOXJ3, PAX5, BHLHA9, SALL3, ZKSCAN7, ZNF235, ZNF433, MKX, FOXH1, ZNF124, SP140L, SP4, PBX3, ZNF76, ZNF552, RHOXF1, NEUROG3, ZNF836, ZNF548, IKZF2, ZNF485, ZNF211, ASCL1, OTX1, SOX18, ZNF2, IRX3, ZNF493, HOXB13, ZNF667, ZNF285, ZNF48, ZNF652, ZNF24, ZNF816, TERF2, SPZ1, SGSM2, POU6F1, ZNF229, ZNF404, ATOH7, VDR, PHF21A, ZNF469, ZNF770, SCAND3, ZBTB45, ZBTB18, ZNF441, AR, ZNF250, NR1I2, ZNF273, NR3C1, POU3F3, ZNF629, E2F3, ZNF778, JUND, ZNF396, TFAP2A, OVOL3, EOMES, ARNT2, SKOR1, DPF1, FIGLA, RXRG, ZFP69, CAMTA1, FOXO3, LHX6, EHF, ZBTB16, ZNF384, BACH1, ZNF684, ZNF251, ZNF320, ZUP1, HOXB5, SP5, CREBL2, ZNF14, ZNF208, HELT, ZNF883, ZBTB39, HOXD8, ZNF398, ZNF786, ZNF335, EVX1, TCF7L1, GMEB2, ZNF490, ZSCAN5B, ZNF628, RFX1, GFI1, KIN, HOXC12, KLF12, PRDM10, ZNF416, ZIC3, ZBTB32, ATOH8, ZFP41, ELF5, CREB3L2, FOXO4, ZNF345, ZNF582, LEUTX, AIRE, ZNF598, ZNF837, GRHL1, ATF7, ZNF74, FOXN3, KAT7, PLAG1, SRCAP, GTF2IRD2, FOSL2, IRF1, FOXN2, LHX9, ZHX3, ADNP2, NANOGNB, ZNF155, NHLH1, IKZF3, ZNF304, ZNF138, YBX2, DRAP1, SP7, ELF2, ATF6, ZNF430, MAZ, ZSCAN21, FEZF2, GABPA, AKNA, CEBPG, ZNF468, GSC, CREB1, ZNF148, ZBTB47, ZNF705D, ZNF275, PPARD, GPBP1L1, FOSB, MXD1, ZNF695, ZNF623, ZNF710, UBP1, SETDB1, POU3F1, SMAD9, HOXA1, NEUROG2, ELK3, TBP, ATOH1, TFCP2, ZNF600, MEIS1, ZNF12, LHX1, ZSCAN25, ARGFX, ZNF385A, SIX5, MXD3, HOXD1, ZNF366, ZNF221, FIZ1, NOBOX, ZMAT4, BHLHE40, ZNF90, ZNF470, ZNF677, SNAI2, MIXL1, SNAI3, NACC2, KDM5B, EGR2, ZNF20, GBX2, EGR1, DUX4, ZNF585A, ZNF594, ZNF614, ZNF473, TBX3, ZNF793, PAX3, ELF1, FOXJ1, ZNF383, MYCL, GLI2, ZNF697, TET1, CENPS, ARID5B, NFATC2, BNC1, NR2C1, SNAPC4, SAFB, ZNF234, RELB, ZNF75A, HOXB1, BARHL1, IRX5, HOXA7, FOXD3, ZNF177, BMAL2, ZNF716, ZBTB7B, ZFP64, TWIST2, HES6, IKZF5, CGGBP1, HOXC8, ZNF777, ZNF613, ZBTB40, ZNF813, ZNF579, HOXB6, SRF, ZNF205, FOXD4, IRF3, FOXQ1, HOXD13, PRDM14, ZBTB8B, ZNF18, MYPOP, ZNF547, ZNF563, VAX2, LCOR, CDX2, ELK1, NR1I3, ZNF773, BATF2, ZBED6, ZKSCAN3, POU4F2, ZNF696, TFEC, ZNF358, ZNF226, ZNF670, ZNF180, TBX5, STAT5A, KLF11, TIGD6, GSC2, PLAGL1, CSRNP2, ZNF449, ZBTB1, ESX1, RAX, ZBTB46, GSX1, ZNF160, ISL1, LCORL, NFIC, ZNF281, TBPL1, ZNF730, ZNF784, ZNF646, ZNF143, TLX1, FOXN4, ZNF432, MYBL2, ZNF586, ZXDA, TERF1, KMT2A, ZNF263, ZNF765, ZNF165, NR1H3, ZNF33B, KLF13, SPEN, ZNF680, MYT1, THAP6, ZNF766, FOXA3, HIC2, MEIS3, ZNF181, ZNF587, TFDP2, SEBOX, ZNF41, SMYD3, TCF15, ZNF207, ZNF584, EMX1, HSFX1, MAFF, ZGLP1, CEBPD, ESR2, FOXA2, CENPB, TBX20, ZNF556, CC2D1A, PRR12, RBPJL, ZIC5, TCF3, FOXC2, NAIF1, MYBL1, PCGF2, GTF2IRD1, TAL1, MAFG, SOHLH1, TERB1, ZBTB44, AHR, ZNF44, TGIF1, ZNF488, ZNF248, TGIF2, ZIM2, NR1H4, PAX1, ZFY, PRDM2, CPXCR1, ZNF215, ZFP2, THAP7, ARNT, LEF1, ZNF282, NR0B1, PLSCR1, BARHL2, ZNF322, ZNF385C, ALX4, NFAT5, BHLHE23, ZSCAN4, FOXK2, ZNF503, NR4A3, CBX2, RBAK, NFYC, ZNF559, ZBED4, ZSCAN20, ZNF354A, SOX7, ZNF611, TET3, ZNF169, GRHL2, ZNF540, MEIS2, GATA6, ZNF302, YBX1, SOX13, THRA, STAT3, PGR, ZNF775, ZKSCAN8, CXXC5, SHOX, MYCN, BHLHA15, ZNF578, ZNF804A, PAX2, ZNF224, ZGPAT, ZNF264, ZNF385D, LIN28B, PRDM5, NR3C2, HOXB9, ZNF792, ETV5, RUNX2, HSF4, NANOG, HES4, PHF1, KCNIP3, RORB, ZFP42, ZNF331, ZBTB12, CRX, ZNF22, IRX4, TFAP2E, ZBTB35, ZNF789, ZFPM1, ZNF446, TSC22D1, ZNF543, TEF, BACH2, LHX4, ZIC4, THAP1, ZBTB3, HMG20A, ZNF442, RBCK1, ATF2, ZNF510, CREB3L1, FAM170A, TBX6, TFAP2D, ZNF514, SCMH1, ZNF780A, USF3, PROX2, TPRX1, ZNF658, TBR1, ZNF500, ZFP30, TBX21, SP8, ZNF213, ZNF654, PITX1, ZNF524, ZNF729, SALL2, NCOA2, HOXA6, MYF5, PPARA, ZNF558, MSX2, NR6A1, CLOCK, MTF2, LHX8, NFKB1, FEZF1, TCF12, FBXL19, L3MBTL3, SKI, ZNF80, CHAMP1, ERG, ZSCAN29, GFI1B, IRX6, HOXD11, NFKB2, TFCP2L1, MTERF4, ETV3L, ZNF561, PURB, ZNF830, ZBTB21, PROX1, ARX, IRF2, PDX1, ZNF808, ZFP91, GTF2IRD2B, LYL1, FOXO6, HNF4G, ZFPM2, GLIS3, OLIG2, PURG, ZKSCAN1, ZNF79, SIX4, DMRT3, REST, ZNF845, STAT2, ZBTB33, PTF1A, FOSL1, ZNF581, ZNF860, ZNF525, MBD4, SNAPC5, ZNF418, ZNF844, CARF, ZFP28, ZNF704, HMX3, DLX4, ZNF227, UNCX, HOXD10, IRX2, CSRNP1, ZNF16, ZNF66, ZBTB37, ZNF672, ZNF480, OLIG3, HEY1, HEYL, FOXD4L4, ZNF222, ZNF799, ZNF267, KLF9, E4F1, ZNF805, ZNF70, ZNF431, HSF1, ZNF197, GPBP1, HAND1, HES5, HOXC9, TIGD3, ZNF551, ZNF26, TBXT, MYSM1, HHEX, DBX2, ZNF487, ZNF382, YY2, ZBTB7C, ZNF701, POU5F1, ZNF354C, ZNF346, HEY2, ZBED2, E2F7, NCOA1, CEBPE, MXD4, MEOX2, FOXA1, SCRT1, FLYWCH1, LMX1B, ZNF700, FOXK1, ZNF507, ESR1, PITX3, SREBF2, SMAD1, ZNF157, ZSCAN26, MESP2, KLF15, ZNF34, TP53, CASZ1, EGR3, ZNF564, NME2, ZNF454, CENPT, ZNF141, ZNF671, ZNF772, NR5A2, ZNF721, SP140, ETV3, HIF1A, ZSCAN23, ZNF385B, OSR1, KLF10, TBX2, ZNF571, SIX2, YY1, GLMP, AEBP2, NEUROG1, DNTTIP1, ZNF506, CREM, SOX17, ZNF572, PRRX1, SP1, CUX2, GCM2, HOXB3, NR2F1, E2F2, EBF3, ZNF429, ZNF683, POU5F2, PITX2, MYC, ZNF501, SOX10, PHOX2A, ZIK1, AHCTF1, ZBED3, ZBTB10, ZSCAN2, FOXC1, MAF, NR4A1, MAFB, ZNF195, EEA1, ZNF707, ZFP90, ZNF711, ZNF549, KLF17, HESX1, ETV1, ZSCAN30, JAZF1, ZNF880, THAP10, ZNF699, CHCHD3, MSGN1, BSX, CBLL2, ZNF225, E2F8, POU4F1, NR5A1, ZNF517, SREBF1, GATA4, ZNF853, PAX8, REL, HMG20B, GATAD2A, DLX5, GLI4, CXXC4, NFATC1, ADNP, ZNF625, HMGA2, ZNF735, ZNF280C, ZNF319, ZNF365, SON, BATF, PRDM4, BAZ2A, HBP1, DOT1L, RFX2, ZNF681, ZNF101, ZNF706, ZNF486, MXI1, DLX6, GATAD2B, VSX1, THAP9, ASCL3, NFX1, ZNF496, ELF4, ZNF154, TCFL5, TBPL2, ZBTB8A, ZNF134, STAT5B, HOXA11, ZNF574, GLYR1, ZNF440, SOHLH2, ZNF616, ZNF239, CEBPA, ZNF451, FOXF1, BHLHE22, EVX2, ZNF750, MAFK, TGIF2LY, CDX1, GLI3, PIN1, SP2, ZSCAN9, DMRT2, GLI1, HINFP, E2F5, ZNF519, ZBTB26, ZNF737, FOXS1, POU2AF1, ZNF280D, TAL2, MTERF3, HDX, ZFP37, ZNF679, ZNF419, ZNF557, ZNF317, ZNF230, DZIP1, SCRT2, ZNF296, NEUROD6, BATF3, TP73, CEBPZ, SPDEF, ZNF718, JUNB, HLX, NKRF, ZNF334, ZNF32, ARID3B, ZNF665, ZNF814, FOXI3, ZNF146, HOXA13, CPEB1, NHLH2, ZNF761, HOXB4, ZNF98, TSHZ3, TFAP2C, ZNF821, BPTF, HES7, FOXL1, CREB5, MYNN, THRB, ZNF599, FOXO1, ZNF439, SIM1, ZNF878, GLIS2, JDP2, SMAD3, ZFHX2, ZNF619, ZNF426, NR2E3, ZBTB43, RHOXF2B, CIC, ZFP82, ZNF443, RFX5, ZNF445, MECOM, ATMIN, GTF2B, KLF16, ZNF705G, TEAD3, OTX2, THAP3, ZNF354B, ISX, OTP, SAFB2, MTERF1, EMX2, KLF2, ZNF25, SNAI1, ZNF727, ZBTB7A, HMX2, SOX9, ARHGAP35, RUNX1, HNF1A, GATA2, ZNF362, FOXB2, ZNF77, NR1H2, OVOL1, ETV7, CEBPB, MECP2, MNT, ZNF875, ZNF565, DEAF1, MYRFL, ZNF512B, SP6, HSFY1, E2F1, PHOX2B, ZNF644, XPA, NR2F2, ZNF606, ZNF280A, DMRTA1, DLX1, ZNF214, ASH1L, CENPA, RHOXF2, ZNF395, REPIN1, HOXA10, ZNF57, NR1D1, ZNF136, ZNF575, ZBTB38, SETDB2, ZNF530, TRAFD1, ZNF562, ETS2, CENPX, HES3, POGK, BRF2, ZNF223, ATF1, ZNF823, ZNF597, ZNF774, ZNF7, VENTX, ELK4, HOXA3, ZFP14, L3MBTL4, MEOX1, ZFP3, ZNF232, PRDM6, MNX1, MZF1, ZNF91, RAX2, HOXA2, ZNF112, TCF21, PRDM9, DMRTA2, ZSCAN22, ZNF316, ATF3, ZNF28, ZNF618, SPIC, ZNF23, HSFX2, ZNF132, ZNF682, ZNF276, ZXDC, SIX1, FOXN1, SOX5, GATA5, LIN54, VEZF1, PRDM15, GRHL3, ZHX1, HMGA1, ZNF583, PRDM8, KLF3, NPAS1, ZNF688, ZNF69, ZNF326, TTF1, ZNF341, AKAP8, ISL2, HES2, TFDP1, NEUROD1, ZNF467, ZNF740, FOXP2, MITF, ELF3, ZNF202, SOX8, ZNF843, ZNF764, SOX15, FOXG1, EGR4, MESP1, TP63, SIX3, IKZF1, IRF5, RFX8, ZNF436, SOX4, TCF7L2, ZFHX4, ZNF620, TFE3, IRF9, DACH1, RARB, TOPORS, TIGD2, ZNF639, ZBED1, TBX18, MEF2A, MLX, ZNF621, ZNF732, TBX22, POU2F2, THAP5, MSC, TBX10, NFIL3, THAP2, NFATC3, ZNF570, ZNF850, MLXIP, ZNF550, ZNF676, RELA, ZNF471, ZNF692, ZNF607, ZNF648, ZBTB24, PCGF6, CREB3L4, ZNF791, ZNF705A, ZXDB, ZIC1, ZNF461, DLX2, ZNF438, ZNF687, TFEB, ZNF175, HOXB2, ZNF831, ONECUT2, DPF3, PURA, ZNF534, ZNF585B, RXRB, ZNF829, ZNF174, FOXI1, HNF1B, LMX1A, EN1, RFX4, GSX2, ZNF414, ZNF669, ZNF277, ZBTB14, IKZF4, CCDC17, BCL11A, MYRF, ETV6, SIX6, NFIX, ZNF705B, SKIL, SETBP1, RLF, ETV4, ZNF37A, SATB1, KMT2B, STAT6, FOXE3, ZNF283, POU2F1, SP9, ZNF724, ZNF287, ZBED11, PEG3, SOX2, PAX9, PKNOX2, ZNF460, ZNF668, ETV2, ZBTB5, ZHX2, ZNF329, HOXB7, SOX12, ZNF728, MGA, HIF3A, ATF4, ZNF624, PATZ1, INSM1, ZNF536, ZNF408, ZNF554, CSRNP3, ZNF589, HOXC5, IRF8, SKOR2, ZNF780B, ZMAT1, HOXA4, ARID3C, ZNF184, ZKSCAN4, ZNF595, ZNF268, AHRR, ZSCAN12, ZNF526, ASCL2, CTCF, DMRTB1, ZNF649, ZSCAN10, ZNF703, PROP1, ZNF521, FOXF2, HIVEP3, NR2F6, ZBTB41, JUN, ZNF347, FOXP1, ZNF785, ANHX, PHF20, HSF2, SOX30, PRMT3, ZKSCAN2, POU4F3, TCF20, TCF24, DBP, DMBX1, ZBTB42, ZBTB22, ZNF776, PA2G4, CREBZF, RUNX3, ZNF200, MYB, ZNF497, ZNF653, ZNF717, SOX1, POU3F4, ANKZF1, KDM2B, USF1, PRDM12, RARA, NFIA, BMAL1, MBD3, CXXC1, SP110, MEF2D, STAT1, EN2, RORC, ZBTB34, DUXA, IRX1, RBSN, ZNF655, ZNF532, ZNF513, XBP1, PAX7, ZNF292, FOXB1, TLX2, ZNF529, NFATC4, CDX4, FOXP3, SCML4, ZNF142, ZNF100, DLX3, TFAP2B, FOS, TIGD1, AHDC1, HOXA5, TSHZ1, FOXD4L6, CREB3, ZNF410, ZNF397, ZNF233, FOXD4L3, HIVEP1, ZBTB25, ZNF726, VAX1, ZNF394, MYOD1, KLF5, NFE2L2, DMTF1, BARX2, KLF1, ZNF311, ZNF527, ALX1, E2F4, ZNF3, HMBOX1, BARX1, NRL, AEBP1, RORA, ZNF254, VSX2, ZNF84, FLI1, ZNF274, GTF3A, OSR2, MAX, IRF4, ZBTB9, ZBTB6, ZNF284, ZEB2, DRGX, TET2, ZNF133, LIN28A, HNF4A, LHX2, HLF, ZNF266, ARID3A, ZNF608, TFDP3, TSHZ2, NEUROD4, TCF4, ZNF626, ZNF462, ATF5, ZNF888, ZNF736, TCF7, NPAS2, L3MBTL1, ZKSCAN5, HOXC6, ZSCAN31, ZNF714, WIZ, ZNF841, HOXC4, HOMEZ, SOX14, POU6F2, JRK, ZNF93, ZFHX3, SOX6, ZNF609, DBX1, SMAD5, FOXD4L1, ZNF879, ZNF425, ASCL5, ZNF256, ZNF99, CUX1, ZNF286A, TEAD2, PLAGL2, TIGD4, ZNF35, SALL4, ZNF217, TRPS1, PPARG, MTF1, ZNF8, GMEB1, THAP4, ZC3H8, ZSCAN16, ARID2, SP3, ZNF771, THYN1, GTF2I, MAFA, DR1, FOXD1, BNC2, TEAD1, MYOG, LBX2, ZFP92, ZNF763, ZNF518A, ZNF528, ZNF512, PRRX2, EBF1, ARID5A, ZNF19, SMAD4, KLF7, ZNF592, POU2F3, SCX, ZNF516, TEAD4, HOXD9, SNAPC2, GCM1, WT1, PKNOX1, ZNF350, ZNF580, ZNF85, TGIF2LX, RFX3, SPIB, MSANTD3, NPAS4, ZNF605, OLIG1, ZZZ3, GATA1, DACH2, DNMT1, STAT4, ZFX, ZBTB11, ZNF484, ZNF709, ZNF407, ZNF560, ERF, ZNF423, ZNF747, ZNF75D, POU3F2, FERD3L, ZNF236, NFIB, ZNF568, RREB1, FOXP4, TBX1, HOXB8, ONECUT1, ZBTB4, MSANTD1, MYF6, BAZ2B, DMRT1, PAX4, ZNF343, ZNF417, LHX5, ZNF257, ETS1, RAG1, ZNF33A, ZNF492, SOX21, SP100, ZNF749, KLF6, ZNF117, ZNF675, NFE2L3, THAP12, HOXC11, NR1D2, THAP8, TWIST1, ZNF827, NFE2L1, RFX7, ZNF587B, ZBTB2, ZNF566, ZNF45, ZNF544, ONECUT3, NR4A2, FOXD2, NFXL1, IRF6, ZNF474, POU1F1, TFAP4, INSM2, ZNF852, ZBTB49, KLF14, TBX15, MEF2B, NANOGP8, LBX1, ZNF10, CTCFL, NCOA3, EPAS1, ZNF596, OVOL2, EBF4, ZNF511, CDC5L, ZNF121, HSF5, ZNF691, ZNF300, HOXD12, ZNF674, MSX1, TRERF1, ZNF219, ZIM3, LHX3, TLX3, SALL1, PRDM13, FOXJ2, ZNF43, E2F6, ZFP1, ZFP57, HOXC10, BCL6, ZNF518B, ZNF678, ZNF746, KLF8, CAMTA2, FOXD4L5, PBX1, ZNF630, ZNF479, ZSCAN32, REXO4, ZNF502, HOXD4, ZBTB17, ZNF483, ZEB1, ZNF768, ZNF391, ZNF324B, ZBTB48, GZF1, ZNF114, FOXI2, IRF7, HOXD3, RXRA, NFE2, ZNF555, NEUROD2, FOXL2, ZSCAN5C, SIM2, ZNF615, ALX3, ZNF641, ZNF92, ZFP69B, ZNF337, ZNF212, PBX2, BCL6B, MLXIPL, ZSCAN1, ZNF546, MEF2C, MTERF2, PRDM1, ZSCAN5A, DPRX, ESRRB, FOXM1, GATA3, ZBED5, NFYA, MBD6

Column: 41467_2023_43504_MOESM12_ESM.xlsx-Supplementary_Figure_2-Supplementary_Fig_2b
Caption: Source Data
Genes (10): C7, C4A, C6, C9, SUPT20H, C2, PLAC8, C5, C12orf57, C3

Column: 41467_2023_43504_MOESM9_ESM.xlsx-Pseudobulk_INSvsHC_Bsubclusters-Transitional_naïve_B4_DEGs
Caption: We identified small differences in gene expression represented by log2FC magnitudes of <0.2 (Fig. **6**)  Supplementary Data 6
Genes (125): ACTG1, TRABD, RASGRP2, PTPN6, IER2, DBNL, ANKRD11, ARPC1B, ARHGEF1, CD19, CD81, RAC2, PLAC8, TNRC6A, CIB1, CORO1A, FCRLA, TRAPPC1, CIAO2A, PRR7, SERF2, HLA-DQA1, CD53, FIP1L1, PSMA1, CMTM7, CCND3, POLD4, TCL1A, CHPT1, PRKCB, CD52, MSN, SNRPD3, GNAI2, BLOC1S1, DDX18, VOPP1, CUTA, POU2F2, PFN1, LTB, RALGPS2, ADD3, TAF15, IL2RG, SOD1, RBKS, CALHM6, ANAPC16, CAMK2D, BCAP31, PKM, CCDC93, HCLS1, JUNB, PSME1, ATRX, RNF144B, TLN1, SH3BGRL, MCUB, DUSP2, CYBA, PPP4R2, CDK11A, NDUFB7, SAR1A, HLA-DPA1, NIBAN3, YBX3, PDCD4, LY6E, COTL1, ABCG1, KRTCAP2, NEIL1, VPS13C, BANK1, FCRL1, SMIM14, CNN2, SYTL1, OAZ1, NDUFA3, FCMR, TNRC6B, TMSB10, EVL, PLD4, ACTB, GORASP2, MRPL22, LSP1, TSTD1, GNPTAB, LAMTOR4, LOC102723407, PPP1CA, TMEM219, FIS1, NUDC, ABRACL, ITM2C, QRICH1, GPSM3, PRPF40A, ISG20, APBB1IP, SYNGR2, TMSB4X, RNASET2, ZEB1, RIPOR2, CTSZ, TRAPPC6A, HLA-DRA, TBCA, IST1, GADD45B, SNRPN, HLA-DOB, VPREB3, GMFG, UTRN

Column: 41467_2023_43504_MOESM9_ESM.xlsx-Pseudobulk_INSvsHC_Bsubclusters-Naïve-1_B0_DEGs
Caption: We identified small differences in gene expression represented by log2FC magnitudes of <0.2 (Fig. **6**)  Supplementary Data 6
Genes (529): SHMT2, ITPA, GET4, PALM2AKAP2, ARPC5L, SYTL1, DPM3, NDUFA11, SLC25A39, KAT2A, EIF3J, NDUFS8, FLOT2, TMSB4X, ARHGEF1, UBE2A, VEGFB, AKR1A1, YAF2, ABCG1, SSBP4, SAR1A, SP140L, HERPUD1, CPNE5, POU2F1, TMEM14B, NEDD8, NR4A1, DARS1, ETFB, NEIL1, TMEM156, LGALS9, HDAC9, AGFG1, CTDSP1, POLD4, PRCP, NUDT1, ADD3, SERF2, KAT6B, ANKRD12, COMMD7, SRSF10, NAA25, LAMP1, SNX3, IMP4, DECR1, GNPTG, CCND3, ATG16L2, ERMN, DERL2, TRAPPC1, NDUFV2, PHB1, BAX, RRP8, GRN, EVL, TCL1A, PKIG, DNAJC2, AFF3, KPNA6, STUB1, ITGB2, C1orf162, ETS1, MICOS13, SNX22, MSN, SRM, SMIM14, CYB561A3, TMEM41B, HPS1, TMEM205, DHX15, LAMTOR4, AKR7A2, NDUFB7, BLNK, NDUFS7, HNRNPH3, FERMT3, TPR, DPEP2, OAZ1, CASZ1, TAOK3, FUT8, HDAC1, MRPL46, RILPL2, RASGRP2, PLEKHG1, CNN2, SELENOW, LSP1, MYO1G, HLA-DOA, RER1, PSENEN, MPHOSPH10, ARPC1B, IFITM2, STX8, FCRL1, PSME1, UBL7, SYK, HEXD, ACAT2, BCL11A, MRPS23, PLD4, PPP1CA, VOPP1, BIN2, FCHSD2, MPRIP, RIPOR2, NAXE, TSPAN13, PTK2B, RNF103, SH3BGRL, NBPF14, WAS, FDPS, NME4, RBX1, PRDX2, FOXJ3, KRAS, CD53, SH3BGRL3, LSM4, JARID2, ACAP1, HLA-DQA1, CELF2, COMMD2, GPI, ZDHHC21, KRTCAP2, REX1BD, PRKD3, OPN3, CIAO2A, TKT, BMAL1, TPI1, BTN2A2, MZT2A, MACO1, OSTF1, HMGN3, PNOC, TSPO, PYROXD1, PTOV1, TLN1, SNRNP40, TMEM230, P2RX1, MGMT, CYRIA, NME3, CCS, ADAM28, POU2F2, EOLA1, IGFLR1, OS9, NSMCE1, MAP4K1, UVRAG, CUTA, SNAP23, USP39, ZNF326, RBCK1, FNBP1, PLD3, CYBB, CARD16, ICAM1, MCUB, GALT, ITGB7, INO80E, HCST, ARID5A, PEG10, MBD2, PKM, FLI1, CAPG, ACTN4, HLA-DPA1, PIK3CA, AP2M1, DDX17, CD81, ABHD17A, ITGAE, LRCH4, DUSP2, TRAPPC6A, TCF3, CIB1, TRIM38, PRKCB, SNX10, ZFAND5, GRINA, HLA-F, PREX1, NCR3, RPN2, IFITM1, CALHM6, SELL, MAP4, NUP54, LY86, ADSL, SPG21, PDE7A, RSU1, TRIM44, FIBP, SH3GLB2, RNASET2, CHFR, HLA-E, PARVB, ARL8B, RALGPS2, DESI2, UQCR11, GNG7, FCMR, PES1, BUD23, EAF2, CTSZ, TSTD1, FGD3, SARNP, MPG, BCAS4, VASP, DOCK8, SHISA5, POP5, IMPDH2, LST1, BIN1, TMEM147, ISG20, LOC102723407, STK25, GRK5, RIPK1, BCAP31, CMTM3, SH3KBP1, SP140, APRT, MZB1, ICE1, MEX3C, MGRN1, S100A4, ANXA6, SIPA1L3, PSMB9, PIK3AP1, PTPN6, GAPDH, GPR183, MEF2C, NDUFA3, RBKS, SHKBP1, USP3, NMT1, PSMD11, BCL2A1, ALDH16A1, FMNL1, STX7, CLIC1, NCF4, WIPI2, GMFG, RANGRF, CLMB, AIDA, CHST11, PNKD, SCPEP1, SNRNP25, SP110, APBB1IP, GPX1, GNAI2, BACC1, WASF2, CFL1, PPP1R14A, ZNF331, DEF6, CD72, CD19, PIM2, MRPL3, DCP1A, PFN1, MAPK8, MAP2K2, ZNF428, NIBAN3, HVCN1, GAPT, NAA38, COMT, CD52, BTK, CLEC2D, GPSM3, NUP210, TRAF3IP3, NAA50, MAPKAP1, INTS10, DYNLRB1, TRABD, SKAP2, SLC25A1, TAF15, CYBA, NAA10, SLC17A9, NICOL1, IFI27L2, RAC2, TLE3, ACTG1, PSMB10, M6PR, LBH, TCERG1, ZMAT1, COTL1, LTA4H, PLEKHA1, CD24, TALDO1, MS4A1, GSTK1, ASB8, DRAM2, CNOT8, TMEM154, KCMF1, ANKRD11, HLA-DOB, PGLS, PARP15, ADISSP, TPD52, ARHGAP15, PCMTD2, ISCU, DHPS, ABCB1, ATG3, BANK1, OXR1, RGS16, LRP10, DBI, CTSS, CRTC2, PRPF40A, CYBC1, RNF213, CYB5A, COX4I1, GLA, CD22, PTBP2, SGMS1, TNFRSF13B, SMDT1, VTA1, ARHGDIB, CORO1A, ATP5PD, INPP5A, OSBPL10, MDFIC, ESAM, AHCY, METTL26, CTSH, ZNF395, CD48, FCGRT, ARHGAP24, CLNS1A, ECH1, BCL7C, NDUFB2, SPSB1, DYNLT1, EMC8, FKBP1A, TBC1D5, TBCB, EIF2S1, BSG, JCHAIN, VPREB3, YBEY, LAT2, LYSMD2, TMSB10, SRGN, ETV6, MAP3K14, RPRD1B, LHPP, CNOT1, ANAPC16, DUSP22, AP1G2, SNRPN, DBNL, NCF1, TFIP11, TMEM160, TACO1, BTN3A2, FOXP4, PARVG, SLC3A2, PRPF18, ATRX, HERC2, S100A6, NBDY, CPNE1, GAB2, VPS13C, FCRLA, HMGN4, PIP5K1B, TBC1D22A, PLPP5, MGST3, POU2AF1, CDK11A, CHPT1, DDIT4, FCGR2B, MTMR3, WNK1, PTPN22, TIMM13, ZNF384, MIF, CDC37L1, SREK1IP1, TMEM219, ZEB1, RNASEH2C, TUFM, PEPD, ABRACL, POLR2L, POLR3GL, ZUP1, NAA16, PLAC8, CYP20A1, DDX18, NEDD9, ARHGAP30, LYPLA2, LDB1, SRP19, FCRL2, CIITA, TTF1, ACADVL, NUTF2, FAM3C, NUDC, TSLIG2, CMTM7, ORAI3, LY6E, VCF1, NKAPD1, EPB41, NDUFS3, TNRC6B, IGF2R, TMEM256, MRPS22, CZIB, TMCO1, RPS19BP1, FOXK1, TNFSF12, HCLS1, IL2RG, HES1, ARHGAP17, PARP1, CAT

Column: 41467_2023_43504_MOESM9_ESM.xlsx-Pseudobulk_INSvsHC_Bsubclusters-Naïve-2_B7_DEGs
Caption: We identified small differences in gene expression represented by log2FC magnitudes of <0.2 (Fig. **6**)  Supplementary Data 6
Genes (23): MIF, GAPDH, OAZ1, CYBA, RAC2, GPR183, CD53, ANAPC16, LOC102723407, NEIL1, PFN1, RIPOR2, VAMP2, FCRL1, ZEB1, ARPC1B, B2M, TMSB10, LSP1, CD52, GNAI2, RALGPS2, IFITM2

Column: 41467_2023_43504_MOESM9_ESM.xlsx-Pseudobulk_INSvsHC_Bsubclusters-actMBC_B1_DEGs
Caption: We identified small differences in gene expression represented by log2FC magnitudes of <0.2 (Fig. **6**)  Supplementary Data 6
Genes (398): EID1, PHPT1, PFN1, CALHM6, SH3BGRL3, KRTCAP2, SYTL1, SERF2, MS4A1, REX1BD, GPSM3, RAB22A, ASAH1, ITGA4, TMSB4X, RARA, IL2RG, DCAF13, YPEL3, SP140L, CD53, ACAP1, PRDX2, RCSD1, DECR1, TRAPPC6A, WAS, DKC1, ZNFX1, OAZ1, TMEM160, PLD4, ARHGAP24, CDC42SE1, ATP6V0D1, CD81, RAC2, SMC6, HCLS1, RHBDD2, HNRNPH3, FXYD1, IGFLR1, MYL12A, PTPRCAP, NEIL1, DBNL, GNPTAB, BLNK, SNRPN, PSME1, NDUFB7, PSMB9, SLC3A2, CBLL1, PRDX5, ITM2C, HPS1, CDK11A, DOCK8, CD27, WDR20, UBL7, NDUFA2, FCRL2, TMEM134, ANKRD11, RNF103, BANK1, DESI2, MAPKAPK2, XPO4, CD2AP, S100A4, NRIP1, BIN1, CELF2, IQGAP2, FGD3, RBPJ, ADD3, MCRS1, SHKBP1, ABHD17A, ANXA5, SELENOW, SELENOO, POU2F2, ZNF326, CCND3, DUT, NDUFA3, PPM1K, UBE3A, IFITM2, CFL1, ANAPC16, TMEM258, CAPG, PTPN6, FKBP8, GPR183, GTF3A, SELL, TSTD1, MAML2, BSG, VASP, PKN1, NAA16, CHLSN, VSIR, TMSB10, CHD9, FOXK1, HDAC9, INPP5A, NIBAN3, BCAP31, PHKB, PLEK, ATP5MC1, ARPC3, RRP8, UBE2A, HPCAL1, TMEM70, LMNA, ARHGAP30, GPI, IRF7, WIPI2, PLAC8, ZBP1, MRPL52, SELENOH, ARHGAP17, KIF22, PIK3CA, MRPL9, LMAN1, MGAT5, LY86, PPP3CA, EEIG1, MRPL3, CLMB, ZBTB20, ZEB1, TBC1D9, WASF2, BAX, RIPOR2, AP2M1, ARHGEF1, TCF7, EVL, SPTBN1, NFYC, CLIC1, BCAS4, SNX10, ALOX5AP, BCL7C, GNAI2, RNASEH2B, TPI1, TRAF3IP3, ANXA6, METAP2, IFT57, CSGALNACT1, JCHAIN, RASGRP2, FIBP, NAXE, CAPNS1, ARPC1B, GEM, UTRN, STMP1, SORL1, ATM, MACO1, FAR1, ADAM28, PTBP3, MCUB, CARD16, MPG, NCF1, DUSP22, TNRC6A, RPS6KB1, ACYP2, MYO1G, PITHD1, MIER1, ACTG1, SMIM14, ARHGAP15, S100A6, ASB8, ARHGDIB, NCF4, TRAF4, PARVG, RALGPS2, IST1, DHPS, CD52, SLC25A39, FCRLA, LAMTOR4, CAPZB, FAM3C, HLA-DQA1, UPF3A, CHD2, WNK1, RUNX3, TSPAN33, CMPK1, TBC1D10C, UNC119, MRPS26, HLA-DPA1, SMC3, PIM2, GLO1, CTSZ, FCGR2B, SSBP4, SGTA, CORO1A, APRT, FGFRL1, BACC1, HMGN3, TNFSF12, NFKB2, ISCU, PTOV1, ETFB, SP140, RESF1, CD79B, RPS6KA5, SYK, TMBIM4, HDAC7, CCDC93, BLK, NUDC, OS9, PARP15, SASH3, CD19, YWHAH, BTF3L4, PGLS, PTPRC, CHCHD7, LAMTOR1, TMEM230, MRPS35, PREX1, AP3B1, LSP1, LTB, CFLAR, SND1, TRABD, ACTB, POLE4, TPD52, COX6B1, SYNGR2, POU2AF1, PPA2, C1orf162, GAPDH, RNF181, SLCO4A1, CHPT1, ITGB7, HLA-DOB, PHF1, NAA25, KCMF1, OSBPL10, CUTA, PARP1, TNRC6B, NR3C1, CTSS, PNOC, NBPF14, BUD23, GSAP, PPP4R2, GPX1, ARID5A, EIF3J, MAP2K2, TUBB, IMPDH2, UQCR11, TAOK3, SKAP2, ITGB1, RWDD1, ATRX, CYBB, FCHSD2, PAX5, MYCBP2, SHMT2, CNOT8, GAB2, GSTK1, ZNF622, TBC1D22A, CD22, CD99, SRM, RNF4, TBCA, VPREB3, POLB, SREK1IP1, SH3BGRL, APBB1IP, POLR1C, SELENOS, AFF3, FTH1, TALDO1, TRAPPC1, ILF3, CIAO2A, NDUFS7, CDK5RAP3, TMEM147, POLD4, FCMR, RNASET2, TLN1, IER2, CNN2, HLA-F, RNF114, ZBTB32, FLNA, NEDD8, CD24, ACADVL, OPA1, FMNL1, TCERG1, MZB1, NAA38, RBX1, MIF, CAMK2D, CYBA, PRKCB, GMFG, SP110, MRPL22, NME4, PPP1CA, ZFP91, ITGB2, TKT, PLEKHJ1, CAT, COTL1, PSIP1, POLR2E, TLE5, CYBC1, VPS13C, COMMD2, YAF2, CD72, SNX8, NIFK, ISG20, CHCHD10, CCNY, CMTM7, DRAM2, LMAN2, B2M, TNFRSF13B, PDE4D, RBL2

Column: 41467_2023_43504_MOESM9_ESM.xlsx-Pseudobulk_INSvsHC_Bsubclusters-MBC-2_B2_DEGs
Caption: We identified small differences in gene expression represented by log2FC magnitudes of <0.2 (Fig. **6**)  Supplementary Data 6
Genes (240): NUDT21, VPS13C, LY6E, ZNF593, EIF1B, PRPF31, ZEB1, COTL1, INPP5A, TSTD1, CUTA, ISG20, HDAC1, TMSB4X, ADD3, PDLIM1, LUC7L3, NAA10, JCHAIN, CPNE5, HLA-DOB, PTPN6, TUFM, CNIH1, TALDO1, CD81, MCUB, SELL, IL2RG, RALGPS2, UBR5, TLN1, STRBP, BCAS4, LOC102723407, BCL2A1, RABGGTB, LCP1, TRAF3IP3, CAPZB, ABCG1, PIP4K2A, ANXA11, HPS1, FLNA, NAA38, FCRLA, SSU72, CTSZ, KRAS, ANKRD44, DDOST, ADIPOR1, HCLS1, RNF213, MTSS1, METAP2, ARPC3, KYNU, PNOC, MYCBP2, VASP, CTSH, OLA1, COX6B1, TPI1, ARPP19, EVL, SMIM12, CD19, BIN2, CLIC1, PRKD3, USP14, TRABD, RTCB, PALM2AKAP2, NDUFB2, POLD4, NEDD8, SMAD3, GAPDH, RNASET2, ABCF1, TNFRSF13B, CDK5RAP3, RASGRP2, VPREB3, RNF220, MS4A1, HMGN3, ARHGDIB, XAB2, RIPOR2, PREX1, HNRNPA2B1, ANKRD11, NDUFB7, MAP4K1, PCGF5, ATP5F1D, GNAI2, BRI3, SH3BP5, SLC3A2, POLR1C, MAP2K2, TBPL1, ANAPC16, EPB41, PLAC8, KPNA3, YAF2, LYPLAL1, CD52, GLIPR1, POU2F2, PRKCB, CCDC93, SHKBP1, PSMB10, PPIL4, TMEM156, IFI16, NCF4, NAXE, FCHSD2, ARPC1B, OSBPL8, LAT2, RAC2, HIF1A, APBB1IP, SERF2, STRAP, CYBA, RHBDF2, TSPAN33, ACAP1, ANXA6, POLE3, PRPF40A, SYTL1, SELENOW, LSP1, UQCRC1, PRDX5, GTPBP4, ASB8, FKBP1A, ITGB7, DUSP22, STK17A, NOL7, DOCK8, ITGB2, BSG, TCERG1, SNX8, DBNL, MYH9, ABHD17A, GMFG, LAMTOR4, ANXA5, CORO1A, NDUFA11, S100A6, CDS2, PRKRA, CYLD, IFITM2, METTL26, B2M, PFN1, SKAP2, BEX2, TRAPPC1, SH3BGRL, STUB1, TRAPPC6A, NDUFA3, CAPG, NIFK, PPP6C, PIM2, DDX17, SLC25A39, BANK1, PDCD4, HNRNPH3, ECH1, ACTB, GET4, DDX39A, TBC1D5, TMSB10, HCST, DUT, CD53, CD27, WASF2, POLR2E, CCND3, AFF3, HLA-DQA1, IFT57, MYL12A, NCF1, UBE2A, CYBB, S100A4, SDHB, ISCU, IFI27L2, EBI3, TMEM230, CNN2, SRM, GPX1, GPSM3, ACP5, RNF103, OAZ1, LYSMD2, ACTG1, TAOK3, HLA-DPA1, SH3BGRL3, SEL1L3, MED19, SYNGR2, SNRPA, HLA-F, SMIM14, NDUFB10, SSBP4, ITGB1, TSPO, PPP1CA

Column: 41467_2023_43504_MOESM9_ESM.xlsx-Pseudobulk_INSvsHC_Bsubclusters-MZ-like_B3_DEGs
Caption: We identified small differences in gene expression represented by log2FC magnitudes of <0.2 (Fig. **6**)  Supplementary Data 6
Genes (221): IGFLR1, RPF1, MECP2, CYLD, RASSF2, STK17A, EIF1B, NDUFB10, GRN, TRAPPC1, PRKCB, CD53, CSGALNACT1, ANAPC16, PPFIBP2, ATP5IF1, PRKRA, XRCC5, FCRLA, CSK, AFF3, CALHM6, CCNY, WAS, CEBPZ, FAM3C, SRSF10, PSMB9, RBCK1, OAZ1, TAOK3, MAP4K1, CHPT1, ARPC3, PTGES3, SH3BGRL, PRDX2, KRAS, HNRNPH3, RAE1, ISCU, DERL1, TSTD1, CAPZB, VPS13C, MAPK8IP3, MEX3C, HNRNPD, IMPDH2, PYCARD, PTPN6, IL2RG, TNFSF12, ARID5A, FKBP1A, IDS, FLOT2, RABGGTB, MRPS34, CD79B, RPP21, ETFB, SNRPA1, NGRN, IFT57, SMC6, TPI1, TCERG1, SIGLEC10, RUBCNL, ARHGDIB, CTSZ, SRRM1, LAMTOR1, RIPOR2, TFG, STRAP, PHF1, NAA38, RNF213, PSMD6, ACAP1, CD1C, APBB1IP, S100A4, AURKAIP1, CNOT1, PREX1, PLAC8, FOXK1, SMIM14, OSBPL10, GDI2, TALDO1, NDUFB7, LY86, RNASET2, RASGRP1, POU2F2, LCP1, ITGB7, TRABD, TMSB10, LSP1, PPP4R3A, TSPO, PSMC5, CHD2, CAT, NFKB2, IP6K1, GPSM3, GET4, FCRL5, NCF4, FCGR2B, PTOV1, DBNL, SIGIRR, CAPG, ECI1, NR1H2, ANXA6, METTL26, WDFY1, EZR, FNBP1, HLA-DQA1, CD52, CUTA, PHKB, SNRNP40, RARA, SPOCK2, FCRL2, ABCG1, GPX1, DAD1, ECH1, GMFG, UBE2N, ZCCHC10, CNN2, CYBA, EP300, ABHD17A, DUT, RALGPS2, UBE2A, POLR2E, DRAM2, HCLS1, TKT, CIAO2A, YY1, APH1A, RAC2, KMT2E, MYL6, HMGN3, FCMR, PFN1, TLE5, LOC102723407, GNAI2, SYK, YBX3, ATP5PD, GTF3A, PARP1, TBC1D10C, BANK1, RBPJ, SKAP2, POLD4, ILF2, PPP4R2, LAMTOR4, RNF114, ITGB2, TNFRSF13B, APRT, PPP1R14A, AP2M1, COMMD2, ADD3, FAM133B, LTB, DUSP22, SYNGR2, ARPC1B, TMSB4X, SERF2, RAB11B, MXD4, ZNF326, DHX15, HLA-DPA1, CD19, POLR2L, NUDC, ISG20, SHKBP1, TXN, CCT2, PNOC, PPP1CA, TLN1, SH3BGRL3, TUFM, TESC, BRI3, CCDC93, RELB, IFITM2, BEX2, TBC1D5, KIF2A, CMTM7, SASH3, CORO1A

Column: 41467_2023_43504_MOESM9_ESM.xlsx-Pseudobulk_INSvsHC_Bsubclusters-SM_B5_DEGs
Caption: We identified small differences in gene expression represented by log2FC magnitudes of <0.2 (Fig. **6**)  Supplementary Data 6
Genes (134): MYH9, GGNBP2, DUT, TKT, POLD4, ATP5MC3, SERINC1, BIN2, PNOC, CD19, SH3BGRL, CD52, RIPOR2, ADD3, GSN, RBM33, CAPG, DDX24, HLA-DOB, APBB1IP, BUD23, CORO1A, ASXL1, WAS, HNRNPH3, AFF3, ARPC5, EMB, ARID5A, CD53, YWHAE, NCF4, TMSB4X, TMED10, DBNL, GNG7, IL2RG, ANXA6, UNC119, IFITM2, S100A4, OSER1, SAMSN1, ADK, TMEM156, TRAF4, SASH3, LTB, MYL12A, DECR1, RNF213, SOD1, EPC1, HCST, PSMC5, ANXA4, ARHGDIB, RGS2, FCMR, CYBA, GMFG, ANXA5, EIF1B, CCDC85B, ARPP19, TALDO1, RNF145, ARPC1B, CAPZB, PRP4K, PSMB10, CTSS, ATP5PD, CUL3, SND1, KMT2A, RALGPS2, GNAI2, CD27, SHKBP1, PRMT1, DAZAP2, SELL, PLAC8, PRR13, CAP1, RNASET2, BANK1, H1-10, EEIG1, S100A6, CIAO2A, GNB2, ANAPC16, CTSZ, WTAP, OSTF1, EVL, PDCD4, OAZ1, PPP1CA, UCP2, DDIT3, OTULIN, PSMB9, CSK, ATP5MK, PRPF40A, ITGB7, TRAPPC1, MAP3K1, LAMTOR2, ACAP1, CLIC1, EID1, CNOT1, RTF1, USP3, ACTB, BRI3, PSMD12, LSM14A, SEC62, HLA-DQA1, ISG20, ANXA2, RAC2, VASP, GNA13, NDUFS8, TUT4, PPP1R14A, TPI1, SLC25A1
